Paper: PMC9368307
Source: Rummagene, which extracts columns of genes from supplementary tables. Genes are given as human symbols even where the study used another organism, and not in the table's order.

Column: cells-11-02465.nxml--Upstream_Regulator
Caption: significant inhibition of MAPK1 was shown. The top 25 upstream regulators are listed in **Table 3**  Top 25 upstream regulators derived from IPA analysis of differentially expressed proteins obtained in the cytokines vs. control comparisonIFNGIRF1STAT1TNFOSMIFNA2PMLIL1BIFNL1Interferon alphaCD40LGRELAIRF7APPIfnarMYCTP53STAT3IFNAR2HRASMAPK1IL6IRF3PRLIRF2
Genes (23): APP, CD40LG, HRAS, IFNA2, IFNAR2, IFNG, IFNL1, IL1B, IL6, IRF1, IRF2, IRF3, IRF7, MAPK1, MYC, OSM, PML, PRL, RELA, STAT1, STAT3, TNF, TP53
